Source: Rummagene, which extracts columns of genes from supplementary tables. Genes are given as human symbols even where the study used another organism, and not in the table's order.

Genes (13): RPS17, RPS16, RPS13, RPS15, RPS23, RPS18, PSMD1, RPS25, RPS21, RPS24, RPS5, RPS19, RPS20
Column: microbiol-10-02-018.nxml-Table_2-Unnamed_0

Paper: PMC11194619
